Paper: PMC12599568
Source: Rummagene, which extracts columns of genes from supplementary tables. Genes are given as human symbols even where the study used another organism, and not in the table's order.

Column: KONI_A_2571774_SM5454.xlsx-dataset-Unnamed_0
Genes (162): ABRACL, AP5Z1, ASAH1, ASL, BACH1, BCL7B, BDH2, C1QC, CA2, CARD8, CCDC124, CD163, CD180, CD209, CD4, CDC73, CEPT1, CHAMP1, CHORDC1, CIAO2A, CLEC4A, COLEC12, COMMD1, CREG1, CRIP1, CST3, CWF19L1, CYP2S1, CYTH1, DBN1, DCK, DDX20, DDX52, DICER1, DNAH2, DOCK5, DPYSL3, ECI1, EHD2, EHHADH, EIF2B5, ELOB, ELP3, EP300, EPB41L1, EVL, F11R, FASTKD2, FCGR2A, FCGRT, FCSK, FRG1, GALK2, GCLC, GIMAP7, GOLGA5, GSN, GSTM3, GTF2F2, HBS1L, HECTD1, HECTD3, HEXB, IL1RN, IMP3, ITGA4, ITSN1, IVNS1ABP, KDM3B, LGALS8, LILRB5, LIMD2, LRCH1, LRRC8C, LSM1, LY75, MAPK3, MAPKAPK2, MATK, MAU2, MCAT, MED15, MGST3, MICALL2, MICOS10, MILR1, MPEG1, MTHFS, MTPAP, MYO1C, MYO1D, MYO1G, MYO3A, MYO5A, MZT2A, NAGA, NCSTN, NDUFV2, NES, NPEPL1, NRP1, PARP14, PDLIM2, PGRMC2, PIGS, PIK3CG, PLBD2, PLEKHF1, POLR1C, POLR2L, POMP, PREX1, PRKAB1, PRPF38B, PUM1, PYGL, PYGM, RAB29, RAB3D, RINT1, RNF214, RPE, RPS11, RSU1, RXRA, SIN3A, SLC38A7, SLC4A1AP, SMAD2, SPPL2A, SPTLC2, STRADA, STRN4, SUN1, SURF4, SYNE2, TCOF1, TEP1, TFEB, TGM2, THOC2, TIMM17B, TLR1, TMA7, TMED7, TMT1B, TMX1, TOLLIP, TOMM5, TRADD, TRIM47, TRMT2A, TUBB4A, UBA7, UBE2G2, UTP18, VPS36, VPS4A, VPS50, WDR81, WNK1, ZFYVE26
